Paper: PMC10893672
Source: Rummagene, which extracts columns of genes from supplementary tables. Genes are given as human symbols even where the study used another organism, and not in the table's order.

Column: 40164_2024_Article_490.nxml-Table_2-Target_Antigen
Genes (9): CD19 CD22 CD33 CD38 CD7 CLEC12A FLT3 LILRB4 TNFRSF17
